Source: Rummagene, which extracts columns of genes from supplementary tables. Genes are given as human symbols even where the study used another organism, and not in the table's order.

Genes (59): MDK FGFR3 FGF10 CXADR TFF1 EFNA4 EPHB6 PPARG SELL CDH3 EGFR LCN2 SELE ERBB3 EPHA2 NRP2 LAMP1 LGALS9 MIF APP EPHA3 IGFBP3 CCR1 CD44 DSC2 EPHB4 SELP LGR4 ERBB2 FGF2 PLXNB1 CD74 NPR1 IGF2 PLXNB2 EFNA1 DSG2 CEACAM1 SHH FGFR2 HLA-C TNFRSF21 PDCD1 GPR15LG TIMP1 C5AR1 NRG1 TNFSF15 FGF7 LRP5 BDNF ADORA2B FAM3C BSG EPHA4 ICAM1 EFNA5 LRP6 WNT7B
Column: 12672_2025_3625_MOESM2_ESM.xlsx-Table_S2-Unnamed_2

Genes (58): FGFR3 NPPC CD83 EFNA4 APP CCL15 SLC22A17 CCL11 CD24 SFRP1 FGF9 SELE NETO2 PTN CD209 SEMA4C CLEC2D EFNB2 RPS19 DKK1 TNFRSF25 FAM3C PODXL2 RSPO3 TNFRSF10D HHIP HBEGF LSR FGFR2 AREG SEMA4D CDH3 SEMA3C NRG1 F11R EPHA4 EFNB1 IGF1R SORL1 TMEM219 EFNA5 SFRP4 PTPRR SLC1A5 SFRP2 FRZB ENTPD1 LGR4 XPR1 MIF TNFRSF14 EPHA2 PPIA DSG2 LRP1 IGF2R DSC3 SUSD2
Column: 12672_2025_3625_MOESM2_ESM.xlsx-Table_S2-Unnamed_3

Genes (43): LAMP1 CXCL14 CD55 FAM3C C5AR1 CXADR FGF2 MIF CCR1 FGFR3 CXCL8 TIMP1 BDNF WNT7B IGF2 FTL LRP6 CXCL12 TNFRSF1A TNFSF15 ERBB2 BSG CD44 EPHB4 APP HLA-C EGFR MDK FTH1 PLXNB1 PDGFRA ICAM1 EPHA2 EPHA3 WNT2 LCN2 CD74 FGFR2 NPR1 VEGFA CEACAM1 HLA-E EPHB6
Column: 12672_2025_3625_MOESM3_ESM.xlsx-Table_S3-Unnamed_1

Genes (41): FGFR2 SLC22A17 TNFRSF14 FAM3C MIF DKK1 EFNB2 RPS19 SELE GRN KLRC1 ACKR1 IGF2R CXCR4 SEMA4D COPA FGF9 SCARA5 EFNA4 CCL15 PDGFC SFRP4 FRZB SFRP1 PPIA EPHA4 NPPC IGF1R EFNA5 CD83 F11R CLEC2D CD209 SORL1 FLT1 ADGRE5 TNFRSF10D CD74 TNFRSF25 AREG EFNB1
Column: 12672_2025_3625_MOESM3_ESM.xlsx-Table_S3-Unnamed_2

Paper: PMC12484492
